Source: Rummagene, which extracts columns of genes from supplementary tables. Genes are given as human symbols even where the study used another organism, and not in the table's order.

Genes (689): VDAC1, BCL2L11, FOXM1, DNMT1, TFCP2, XBP1, MAP2K4, SLC12A6, CEBPB, ERF, AURKA, MYL6B, SIK3, SULT4A1, CEP55, LIMK2, JUN, BMP4, GPSM2, PFKFB2, GRK2, MAP3K20, RPS19, SPIB, MAPKAPK2, PRMT5, MCM6, SUPT5H, STAT5B, NR4A1, PTTG1, TBC1D4, STAP2, NR1D1, PPARA, SOS2, GATA1, FANCE, CETN3, SH2B1, PAK1, UBTF, CBL, RBPJ, GRB10, DLX5, ETS1, TNK2, DUSP1, FBXW7, ATG13, SH3GL1, KIT, ADAM15, PPARG, NUAK1, EDNRB, RAP1GAP, MARK3, GTSE1, SIVA1, CDC42, CD247, HSPB1, EP300, MAZ, OPTN, SAV1, PPM1A, LASP1, ACVR2A, ERBB3, NEK11, SGK1, NPR1, STAM, TLK1, PLA2G4A, RND1, CDK5R1, PCYT1A, PRKAA2, MPL, VASP, ADIPOR1, ROR1, TBX3, CHEK1, INSR, GNA13, RET, MKNK1, PPP1R12C, CEBPG, ITGAV, MARK4, TOB1, CBLC, SIK1, NCF1, TOPORS, CALM3, MOB1B, BRCA2, DDB2, TERF1, ACVR2B, EEF2K, NEK7, ZYX, FBXO4, APPL1, RARA, VEGFA, MAPK1, AMHR2, SPHK2, PTPN6, PRLR, STK36, FZD10, MED1, ESR1, MAPT, CCNB1, DAB2, PGR, ABI1, RASSF1, PINX1, MRTFA, PPP1CA, RPS6KA3, ISCU, KHDRBS1, PLCB1, CHEK2, LIFR, ZBTB14, FOS, STAT2, SMAD1, ENOX2, CDKN1C, ATRIP, SRC, RPS6KA1, E2F3, DFFB, ERBB2, CDCA7, NCK2, PPP2CB, RPS6KB1, MKNK2, PLCE1, H1-5, SFPQ, NFKB1, PML, PARD3, CDC25A, TP63, SP1, RAD51, ACACA, STX1A, BRAF, NCOR2, CLIP1, SHC2, MAP3K11, EGFR, STK39, GABARAP, GNA12, CRTC2, SOS1, NOTCH1, BHLHE41, CCR8, BRCA1, FBXO5, H3-3B, FZD3, MARK1, KLC1, FOXO6, MYC, ATXN10, AMBRA1, HSF1, RPS6KA4, ALYREF, BIRC5, NOS2, ARHGEF7, YES1, MAPK3, MYLK, JUND, PCNT, DDR1, VCP, ITGAE, RAF1, RAB5A, NCOR1, CENPU, PKIA, SLK, C5AR1, SYK, VAV2, PTK6, TNS3, MXD1, BMPR2, AKT1, DUSP6, RAPGEF1, CDKN1B, CSF3R, GNG12, CAMKK2, NOTCH4, WASL, CREBBP, EZH2, RXFP1, ACTN4, EIF4EBP2, RARB, NINL, AMFR, AURKB, RPS6KB2, MELK, TPT1, PRKACA, PFKFB3, MSN, TTC3, NUP50, MAP2K2, KAT7, AKT2, TUBA1B, ORAI1, TERT, DFFA, ULK2, FOXO4, LRRK2, ACVR1, CDC25B, FGFR1, BRSK1, STK4, NMBR, MTOR, TOP1, IRS1, POU5F1, ECT2, GRB7, ACTR2, NR2F6, RACGAP1, LINGO1, ADAM17, PLCG2, EDNRA, RPTOR, ULK1, BRSK2, ZAP70, CLK2, ARHGEF18, VIPR1, NR2C2, CBX1, CDC5L, STAT6, FGFR2, TNFRSF13B, MARK2, CTTN, TUBA1C, TGFBR3, TSHR, FOXO3, RAD21, CHAT, AKT3, GNAI1, MBP, ARRB1, NFATC4, FZD7, EIF2B4, RBL2, MST1R, SKI, MYB, CETN1, CDK11B, TP53, DCTN1, NUMB, ALK, BECN1, MAP3K1, CDKN2AIP, NIN, STAT1, MAP1B, JAK2, SRPK2, NCOA1, MAPK14, SMAD4, CEBPA, POLR2A, NFKB2, NUDC, BLM, TNNI3, ITGB7, VHL, CREB1, CFL1, CD47, IBTK, YBX1, H2AX, PTPRS, NR3C1, NOXA1, THRB, INCENP, TSC1, FLT1, WNT4, AVPR2, SIK2, GSK3B, RAD17, MDM2, HCK, ZFP36L1, PIK3CB, EPS15, DVL2, APBB1, BAIAP2, NPHS1, CASP9, MCL1, WNK1, STAT4, FLT4, KARS1, CIITA, SIGLEC10, TYK2, MYL1, LRP5, EPB41, ADD1, SNAPIN, EZR, LDHA, BAX, RYK, TWIST1, CDK8, NCOA3, PRDX1, HNRNPU, AGAP2, STK3, TSC2, SYN3, ERBB4, FKBP4, GNAT2, SHC3, PIK3R2, NTRK1, DEPTOR, MYL9, RBBP8, ESR2, METTL1, RGS16, FYN, WEE1, PA2G4, MAP9, LEPR, NR1H2, TNFRSF1A, TOP2A, MAPRE3, PHB2, ACTN1, KSR1, NEK2, RABGEF1, RARG, TRIM28, IL10RB, JAK3, TEK, PLD2, LRIG1, CNBP, FANCG, ADRB2, ABL1, AR, FADD, CUL1, NPM1, ILF3, UBA1, ZNF622, MTA1, CALD1, PDCD4, IL16, BAZ1B, PTEN, SMAD3, JAK1, CDC25C, NOS3, COPS6, PHF20, TH, PIK3C2B, DAPK3, CDC7, APOBEC3G, PTPN22, PCNA, SPTLC1, YAP1, STAT3, AKT1S1, ERCC6L, DLC1, BDKRB2, GTF2I, POLH, CCDC6, SP3, TRRAP, GNAQ, EPHB1, DAPK1, H3C12, RB1, MAP4K1, LATS1, THRA, LCK, RALA, NFE2L2, LAT, MAPK8IP1, RPS3, EPHB4, MET, NBN, DOCK7, CSF2RA, ARHGEF2, BID, HNRNPK, FOXO1, HIF1A, CDH1, MAP4K3, ARFGAP1, AXIN2, SPEN, PTPN1, KCNH2, HTRA2, GAB1, IRS4, HGS, AP2M1, PDE4D, AGO2, CTNNB1, PTK2, KIZ, CDKN1A, SNW1, LMNA, DICER1, KDR, RPS6, IRS2, CHUK, UBR5, CIC, PIK3CD, RB1CC1, CORO1C, SNX9, RPS6KA5, FANCD2, RRN3, PDE3B, EWSR1, CDC6, HDAC6, AMPH, RXRA, PAPOLA, HK1, TP53RK, FBXO31, EEF2, DVL1, ANKRD2, SRSF2, NFATC1, BUB1B, BCL2L1, ATF2, SMAD2, CSF1R, ARNT, BMPR1B, SIX6, PRKAG3, HSF2, MOB1A, STAT5A, PLCG1, PEA15, GHR, EGLN2, BCAR1, TNFRSF17, KCNC4, SP7, PPARD, CEP250, PIK3R1, GSK3A, CDK2, SKP1, SNCA, GAB2, CCNH, MAP2K6, EIF4EBP3, BCL2, STK11, PPARGC1A, PLK1, PRKCQ, ELMO1, GJA1, RAN, BMP7, HNRNPA1, KHSRP, TCF4, FRS2, HSPB8, NUAK2, ANAPC1, CASP8, ARHGAP32, CTNNA1, EIF3F, MYBL2, TTK, TOPBP1, ETV6, BAD, FAF1, VIM, ETV5, BMPR1A, CILK1, MBD3, BORA, DAXX, SF3B1, REST, TRIOBP, PIKFYVE, TAL1, SH2B2, SPHK1, IKBKB, CAPN2, SNCB, MYL12B, PARP1, PIN1, ELK1, GSTP1, RPS6KA2, PRKCB, TAF15, LRP6, RUNX2, MAF1, ATM, NCKIPSD, PDK1, WNT8A, SREBF1, DDR2, BAK1, ARHGEF1, CDK14, PLEKHG6, ANXA1, MAP2K7, ACTG1, DNAJB1, SMAD5, RPL13A, LPAR2, LGR5, CRY1, PIK3CG, TP73, YY1, SREBF2, PRKAA1, RECQL4, PIK3CA, NUP98, CLSPN, MEIS1, CDK4, PTPN11, ERCC4, CAD, MAP3K5, GRB2, CETN2, MED28, EIF4B, GATA2, SH3RF1, ARHGAP5, HNRNPC, FZD8, E2F1, ELN, TYR, SHC1, SYNCRIP, OXSR1, MRE11, BCL6, MUC1, MAP2K1, RASGRF1, S1PR1, XIAP, HNRNPM, DVL3, MAP2K3, LATS2, PLD1, MAGEA11, AXIN1, XRCC1, STMN1, EIF4EBP1, TGFBR2, CDK1, MDM4, CPAP, SH3GL2, PPP2R5C
Column: 41598_2017_10491_MOESM3_ESM.xls-Sheet3-Unnamed_1
Caption: essential proteins we analyzed three cancer networks: breast, pancreatic and ovarian cancers, see Table **S2**  Table S2

Genes (701): PPIB, ERBB4, ABCD2, IL2RG, GGT1, MT-CO3, PDE4C, ACACA, P4HA2, GPX6, GPX1, RYR1, PDE8A, KCNB2, LCMT2, KCND1, DHRS3, CALCR, IKBKB, MYC, NQO1, CFTR, VCAN, VCAM1, CDK6, ACY3, DHRS4, EGLN1, ITPR1, NGF, TACR1, GPX4, GPRC5A, FGFR2, ACAD8, PDE3B, PLPBP, DPEP1, AMT, MMP20, PPIF, COX7C, IL2RA, GSTM4, GSTO1, STMN4, FAAH, RDH14, ASPH, RAC1, NCKAP1L, IGF1R, FOLR2, TOP2B, RDH12, S1PR5, SERPINF2, TLR9, COX5A, TLR4, IL3, ACE, PPARG, FGFR3, GSTP1, PARP1, FFAR1, KCNC2, P4HTM, HIF1A, KRT7, LIMK1, FCGR1A, GNRHR, PIM1, NR1I2, PPP2R1A, AMD1, CD3G, HNMT, ALDH5A1, GRIA1, GRIA2, VAMP2, NR3C2, CCND1, IL1R1, RDH11, GSTA5, LPA, ICAM1, AJAP1, HINT1, GAMT, MMP12, ADA, KIT, HBB, ADCY1, HSPA9, ADK, ASMT, PCCA, OPRM1, MMP11, DDR1, KCNK2, BHMT, NQO2, GNMT, MMP27, GHR, KCNN3, SCN4B, ABCC9, ACADS, ANXA1, ANO1, TPK1, KCNA4, MPL, TRPV3, LTA, RET, ALDH2, OAZ3, SRPK2, IL1A, PDPK1, TF, GPR18, P3H2, KCNJ2, IL6R, AOC1, IGFBP3, KCNA5, CSF2RA, KCND3, PDE5A, MUC2, FABP6, DGKD, CHD1, SIK1, ACACB, FRK, GLRA3, COX6C, KCNH6, MAPT, MMP14, KCNQ3, IDE, SH2B3, MCFD2, RXRB, FSHR, GSTA2, CD3D, PTH1R, SCTR, PDE9A, CCKAR, DDAH2, MTRR, PRKDC, GLDC, PSMD2, IL12B, PTK6, ADH1A, PLCL1, SRC, CD247, HCK, NRP1, ASIC2, HMMR, PROZ, OTC, ADH1B, SLC18A2, EPOR, PLOD2, SYNC, ACSL4, RRAGC, TSHR, GAA, SYT2, DNMT1, SLC1A4, TRPA1, NOS2, CYCS, AMHR2, MET, P2RY12, HRH1, CBS, AVPR2, GRB2, PTPRS, INSR, ACHE, SSR1, SCN2B, EDNRA, RARG, MMP8, CTLA4, CCL2, JAK1, TOP2A, BAAT, GSTM1, CPT2, NAGPA, KEAP1, IMPA2, SYTL4, RXRG, KCND2, TXNRD1, VWF, GPX5, FTCD, NOS3, HRH2, KRT8, MGMT, GCAT, EGLN3, MMP21, KCNA2, PRG4, ACE2, MCCC1, RORB, CD4, ADRB3, KCNB1, MMP17, ACAT1, NID1, GP9, TADA2B, PDE3A, GSK3B, COX8A, FLT3, PPIA, ASPA, NTSR2, LCK, RARB, KCNK3, NEU1, VDR, IL6, COX7B, FGFR1, HRH4, KCNQ2, JAK3, GPX8, VEGFA, MMP15, GRM5, CD2, MGST1, CSF2RB, TNNC2, MGST3, SAA1, MMAA, SCN1A, NCAN, GSTM3, S100P, IVD, CDK4, PARP2, MMAB, PISD, CD3E, PGF, MMP24, P2RY2, SOAT2, ANXA2, SLC18A1, TRPV1, MT-CO1, LRP2, HSPA5, FOLH1, KCNN4, GSX1, ACSL1, PARP3, PECR, EDNRB, LYN, GPX3, SHBG, KCNA3, GSTA3, HDAC6, PPIH, PPARD, ALK, BHMT2, SYNM, GANAB, GRIA3, ASNS, ASGR2, MMP9, KCNE1, MAP4, KCNJ4, KCNK6, MMP10, GRIK2, PDE8B, TLR2, LMAN1, DAO, CHUK, TFPI, GSTT1, CD52, TERT, FGF2, XDH, RDH8, SV2A, BCL2, PLAT, PROC, ASIC1, GSTK1, VSX2, GLP2R, C1S, KCNA1, GSTM5, KCNN2, NEK11, PADI6, GSTO2, NNMT, SSR3, FGF1, CPT1A, VAMP1, GLRA2, NPSR1, ABL2, CTRB1, MMP26, GPX2, COMT, TLR8, KLK1, CSF3R, DRD3, PADI3, DDR2, JAK2, CNR2, AQP1, VDAC2, RLBP1, NPY2R, NPR3, TNNC1, DGKG, IGF2R, LTC4S, MGST2, GHRHR, PPIC, PLOD3, TP53, SYK, PDE4D, NFKBIA, C1R, OPRK1, FYN, PDE4B, GGPS1, BCAT2, LRAT, MMP7, OAZ1, PLAUR, OAZ2, PHYH, PPIG, FPR1, SLC32A1, KCNH2, PRG2, IFNG, NFKB1, SMS, RAMP3, NR0B1, RFK, IL3RA, RRM1, CAMLG, THRB, SULT1E1, MTAP, KDM5D, FDX1, SCN2A, NTRK1, SERPINE1, GSTA1, PDE7A, SCN5A, KCNQ1, HCAR3, TBXAS1, DHFR, TNF, PCCB, IL5, MMP3, ACVR1, SLC31A2, ERO1B, MTOR, PROCR, PTGR2, PSMD1, EGF, FAS, DCK, AIFM1, HDAC3, BLVRB, RXRA, ESR2, HRH3, CCR5, KCNC1, MMP1, KCNK1, SLC25A6, NISCH, PTPRE, NAGK, CASP1, KCNN1, KCNA7, GUCY2C, CTNS, APOE, CASR, FGFR4, GANC, SCN3B, KCNC3, GRIA4, CD44, HDAC9, GLRX2, TNK2, FDPS, ESR1, KCNH7, PADI2, AGXT2, MMP16, KCNQ4, KCNA6, CDO1, DLG4, CD55, AMBP, PDXK, PLD1, CD19, P4HA1, PRLR, LCMT1, ACOX1, MAP1A, NFKB2, KCNQ5, SDC2, CD1A, APEX1, PCSK1, TAF1, PLD2, MMP25, ABCA1, MT-CO2, PRDX5, ACSS2, LRP1, NTRK2, IMPA1, CCKBR, SLC25A10, RNASE3, GCDH, TPH1, CSAD, ATP4A, CARTPT, AHR, CDK2, ORM1, MGA, SMOX, P3H3, DRD2, PROS1, PPARA, GLRB, CD86, CD80, CD33, SLC25A15, GATM, GLRA1, CXCR4, GLP1R, RDH13, KCNK9, ABCC8, SLC25A2, SRR, TPMT, TMLHE, VEGFB, PDE1A, PLIN3, CYP21A2, DPP4, MMP13, BRAF, ESRRG, IL1B, NEURL1, DDAH1, RAF1, CXCL12, HDAC8, GSTA4, CXCR1, ACADM, CLCN2, NFS1, PTH2R, MMP2, MC2R, VDAC1, BTAF1, SCN3A, MMP28, PDCD1, ABCG1, CCN6, AKT1, PDE1B, NCKAP1, DDC, ST14, C1QB, DRD4, CMC1, CNR1, HAGH, GSTM2, FADS2, BTK, RDH5, ERBB2, LIAS, SCRIB, EGLN2, HPRT1, CMC2, FADS1, SMPD1, CALY, ARAF, SERPINB2, LAT2, MCCC2, DLD, DPYD, TRPM8, SCN4A, TGFB1, AGTR2, DRD5, TAAR1, P3H1, TADA2A, CRP, PDE7B, PIK3R2, CUBN, OAT, EPHA2, GCSH, PTGIS, MAEA, BCR, CNGA1, LDLR, CSF1R, ENPP1, GPX7, KYNU, CREB1, PANX1, NR1H4, SSR2, AOC3, ITK, GSTZ1, DRD1, FOLR3, BCAT1, RB1, COX5B, S100B, PDE4A, NR3C1, FABP2, PON1, DGKA, C1QC, CDK15, ABL1, HDAC2, TOP1, MCAT, IL2RB, RARA, PDE2A, RAMP1, CALR, C1QA, AGTR1, PYCR2, ACSL3, FOS, NOXO1, VDAC3, NPR1, ADRB1, PADI4, PTK2B, MMP19, CTH, PLOD1, JUN, PADI1, IL2, SMO, FGF4, PCSK2, MAP2, HCAR2, GRIK1, CASP3, RHOB, SCN9A, OPRD1, TLR7, ADRB2, SOAT1, NPR2, CRBN, TEK, RAMP2, EGFR, NOS1, SCN1B, LIPG, SCN8A, ACY1, PYGL, RENBP, GLYAT, FN1, HPGDS, HDAC1
Column: 41598_2017_10491_MOESM5_ESM.xls-Sheet1-Drug_Target_Approved_Proteins
Caption: have selected in total 1507 FDA-approved proteins which have a known mechanism, see Table **S4**  Table S4

Genes (17): CDK2, JAK3, JAK2, IGF1R, SMO, INSR, RAF1, SRC, AKT1, ABL1, PDPK1, RAC1, MTOR, GRB2, GSK3B, PRKDC, HDAC3
Column: 41598_2017_Article_10491.nxml--Cancer_Types
Caption: SH3RF1, APLP2 and four essential proteins in pancreatic cancer (CNSK1E, MST1R, MAML1, ADAM17); Fig. **4**  Highly impact drug-target proteins for Breast, Pancreatic and Ovarian cancersBreastSRCPDPK1PRKDCMTORJAK2HDAC3CDK2PancreaticAKT1GSK3BABL1IGF1RRAF1INSRRAC1OvarianGRB2JAK3SMO

Genes (135): VEGFA, RPS19, RPL10, PSMA6, MN1, NACA, RPL5, COPS5, KCNJ1, PKN1, NFATC4, TFCP2, NCOA2, COPS3, ACTR2, BIRC6, IDH2, PFN1, TBK1, PPP1R15A, EIF2B4, XBP1, EPHA2, IL9, CDC5L, CDK11B, STARD10, PARN, HDAC3, PLRG1, PLK1, STK3, CDC14A, DUSP7, SMARCC1, PDCL, SP1, UBA1, CLTC, MDK, BMPR1A, SMARCE1, KIF3A, VCP, RPS3, RPA2, CSNK1E, EIF2B2, LTK, CILK1, MAP2K1, SF3B1, VDAC1, MAML1, PTPN22, SIX6, SDHAF2, FNTB, REST, HNRNPU, LGR5, SLC12A2, TIE1, MAP3K2, RAN, FLT3LG, CD55, MAPRE1, BUB1B, NR1D1, SH3RF1, PTCH2, MRTFB, HSPA9, GBF1, WDR83, SFPQ, APLP2, MYH9, CDK6, PAPOLA, ERBB3, ELK1, RAD51, FGFR1, ATF6, CCL25, PDPK1, ERBB2, DNM2, EIF3I, CDC7, TUBA1C, EDN1, PRPF3, EEF2, SUPT5H, RPL11, ATF4, TUBA1B, NXF1, MAST3, RPS6, AIRE, HNRNPC, POLR2A, TNKS2, KARS1, MTOR, F2, TOPBP1, RPL13A, PHB2, RCHY1, MAP3K5, KPNB1, LIMK2, CDK1, USP28, KDM5B, MCM2, CDC27, ZIC3, RIPK2, PI4KB, RPTOR, NONO, FER, CCR8, CD27, TCF7L2, AURKB, TNKS, PIK3CB, SRPK2
Column: 41598_2017_10491_MOESM4_ESM.xls-Sheet1-Target_Essential_Genes_Breast_cancer
Caption: sets of nodes that are enough to (target) control these essential proteins, see Table **S3**  Table S3

Genes (168): KIF3A, NRP1, MAML1, MYOM2, PCYT1A, TOPBP1, SMURF2, CSNK1E, MAPK8, THRAP3, VCP, MELK, HNRNPA1, TXK, PRDM16, EPHB4, SUPT5H, POFUT1, INSR, SFN, PIK3C2A, ISCU, DAXX, HSPA9, XPO1, MSR1, MAP9, HDAC3, EIF2S2, XBP1, THBS1, CEACAM1, RPS3, HMGB1, MYD88, ATXN10, UGT2B7, WNT5A, TPH2, RAB5A, NUDC, TOP1, NDRG1, BMPR1A, MCM4, PARN, NACA, CCNC, TNKS, USP6, RCHY1, BRCA2, CILK1, ITGA2, STX1A, MYBL2, CDK11B, PAPOLA, TNFSF4, LGR5, ALK, KPNA6, STK3, HNRNPC, PKNOX1, TGFBR1, GZMA, DNM2, CLTC, PRKAG1, NRP2, DLK2, TRPV6, MN1, AURKB, TGFBR2, NR1D1, DYNLRB1, RUNX1, PTCH2, PSMA6, PDPK1, TIE1, EIF2B2, RAN, CCL25, DCLRE1C, DBF4, HRH1, RPS19, ETS2, KPNA3, DAPK1, MITF, RPTOR, PTPRZ1, PPP5C, UBA1, IGF1R, ERCC6L, DLC1, STK24, EEF2, PRSS21, RPL5, KARS1, STAT4, ERBB2, IL15, DUSP7, GSK3B, RIPK2, RPS6, TCF7L2, FLI1, TUBB, SERPINC1, INVS, NTSR1, DNM1L, SKP1, PTPN9, DLG4, ROBO1, CARD9, PTN, ADCY1, RAD51, ITGAV, RPL11, NXF1, MST1R, EIF2AK3, CRKL, IRS4, PLRG1, TNIP2, TLR4, HSPG2, EIF3I, TUBA1C, ABL1, CIITA, CNBP, SMARCE1, NCOR2, RPL13A, MAP3K7, FOS, ADAM17, PELP1, MAST2, PPP1R15A, XPC, LTK, ADD1, TRAF1, ERF, NCBP1, KAT2B, PIK3CB, TTL, RBL2, KPNB1, PLCG2, KRAS, PRKAA1, TUBA1B
Column: 41598_2017_10491_MOESM4_ESM.xls-Sheet2-Target_essential_proteins_Pancreatic_cancer
Caption: sets of nodes that are enough to (target) control these essential proteins, see Table **S3**  Table S3

Genes (140): PIK3CB, SIX6, IL10RB, TOPBP1, BID, KAT2A, ANAPC2, MCM6, SIM2, VDAC1, GNG12, MED28, REST, NPHS1, H1-5, LEPR, TUBA1C, FGFR1, AKT3, RAD17, VHL, PTTG1, CHEK1, APBB1, HSPG2, INCENP, KPNB1, PRKAA2, PTPN22, ECT2, NPPA, HNRNPC, CDC5L, MARK3, ETV5, MEIS1, CEBPE, HNRNPU, RXFP1, CDK8, DDB2, VCP, MYBL2, GNAT2, EIF3I, FLT4, YES1, DAPK1, STX1A, FBLN5, DUSP7, CDK11B, DUSP16, WNK1, CILK1, BMPR1A, FBXO31, EEF2, DNMT1, SKP1, PTPN2, BDKRB2, FZD10, JAK3, WIF1, EIF2B4, FOXC1, CCR8, BUB1B, GRB2, DNAJB1, NR2F6, NMBR, HGF, SPTLC1, KARS1, FBXO4, PAPOLA, PLK1, STAT2, RPS6, KSR1, SUPT5H, PTEN, NCOR2, RABGEF1, UBR5, PRKCB, JAZF1, PPP2CB, MAP3K5, EDN1, AP2M1, HNRNPM, MPL, MAP4K3, XBP1, S1PR3, PRMT1, TNFSF13, CORO1C, RPS19, DLC1, DDR2, VIPR1, SFPQ, SPIB, EYA1, TOP1, NPR1, PLCG2, PFKFB2, BMP7, ITSN1, UBA1, DDR1, NUP98, PRDM16, TNKS2, SS18L1, APOBEC3G, PRSS21, HNRNPK, ADD1, CRY1, PBK, CDH1, CDK12, ERF, IRS4, OPTN, AVPR2, POFUT1, ISCU, PTPRF, MAPK3, SF3B1, TUBA1B, ITGAV, ADIPOR1
Column: 41598_2017_10491_MOESM4_ESM.xls-Sheet3-Target_Essential_Proteins_Ovarian_cancer
Caption: sets of nodes that are enough to (target) control these essential proteins, see Table **S3**  Table S3

Genes (1410): RARB, INCENP, ERBB2, MTA1, SMARCD3, MYLK, NEB, TNIP2, LEF1, PELI1, CTDNEP1, FANCD2, CSNK1D, FGF4, RCOR1, CREBBP, RACGAP1, SIGLEC10, IRAK1, SYK, GRK5, NINL, BMPR1B, AVP, BRAF, PPM1D, ERCC6L, PPP1CB, PLCB1, PRKG2, MYH1, WNT16, MAPK6, IRF8, FEN1, CDK4, PAPOLA, COPS3, FBXO4, BRCA1, FKBP8, SF3B1, KIF5B, TEC, CDKN2A, SFRP1, FIP1L1, PDCD4, CEP250, CTNNB1, MAP3K2, AURKA, TCL1A, YY1, SIVA1, MAST2, TGM2, MDM4, IL2RG, FZD2, CDC14B, CRTC1, PTK2, PRKCI, PIK3C2A, AP2M1, CEP55, GLI1, SGK1, NFKBIA, RAP1GDS1, LRRFIP2, APLP2, DCLRE1C, SQSTM1, CETN2, IGF2, CRTC3, ERCC4, SRSF3, MAP9, SKI, KARS1, UHRF1, EIF2B5, RIPK1, ZC3HC1, MAP4, ZNF622, CRK, VRK2, KIT, PIM1, PTPRF, PTH, PRPF3, MNT, PGR, SHC1, MAP4K1, ARHGAP5, CDK20, NIN, RAN, BCL2, TNS3, TNKS, SMAD4, NRAS, ADAM17, HDAC9, CLIP1, FLT3LG, FOXH1, TRIM33, PIK3CG, PRKAB1, CAMK2D, TGIF1, MAP2K7, TBK1, TNF, GATA3, ABL1, EIF4EBP2, CIC, YES1, WWOX, GNA13, HIF1A, FHL2, H4C16, CSNK1E, DES, PHB2, ATG16L1, WNT8B, EPHB4, FLT3, ZIC3, WDR83, CDK11B, JAK2, KISS1, BFAR, LDHA, ACTR2, EFNB1, PML, ATF2, DTX4, CALD1, GPC1, CDKN1B, TNFAIP3, LRRK2, SMG1, HMGA2, TRIM24, CUL1, MSX2, RAD9A, STUB1, CLSPN, NFIX, AMBRA1, GPC3, PTPN6, CCNT1, MARK1, FGR, DBF4, RRAGC, CDKN1A, MSH6, SERPINA1, HNF1A, WWP1, SFPQ, RAD1, BNIP3, ATXN10, SRSF2, GDF11, TEK, PTK6, TBC1D4, UBE2I, DIAPH2, SIK3, SRSF7, PRKCA, UIMC1, GAB2, NR2F2, GTSE1, MMP2, NME1, NTN4, PRKCE, DOK6, DVL1, SAMHD1, PIK3R1, DSN1, NFKB1, SIK2, INS, LIN9, EP300, PLCG2, EIF4EBP1, TAL1, ELK1, HSPA2, SNX9, CCDC6, VAV1, TLE5, MCM4, ATG13, NCOR2, CAV1, EZH2, EGLN2, DCX, UNC5C, RHOB, CXCL12, PTPRJ, PLEKHG6, FGF17, PRKAA2, NR0B2, GNAQ, PPARGC1A, GNAI1, MAP2K4, MYBL2, FZD3, RNF20, PALB2, CSK, NSFL1C, NOS3, WNT3A, RND1, UBE2R2, SMAD9, DAPK3, NEDD4L, ZFP36L1, APOB, NUAK2, KPNA2, DLG1, PTTG1, PPP2R5C, CD19, SLC2A1, STRAP, APPL1, GPSM2, HIPK2, FAF1, TERF1, PPP2R5B, PKMYT1, RNF111, LDB1, AAK1, ROR1, GNAS, MCHR2, ID1, MARK3, COP1, KAT7, GLI2, NEK2, FOXM1, YAP1, NBN, TCF3, MST1, CCR8, STK36, SIRT7, KISS1R, LMNA, MYL9, SGO1, PLRG1, HMGA1, PARN, HOXD10, CSNK1A1, SMURF2, TP53RK, CCL25, PI4KB, ESPL1, HDAC2, TGFA, MELK, ARHGEF12, FGFR1, USP6, FGF3, SIRT1, GNA11, PTPN9, PYCARD, PLK3, AIRE, IHH, PIK3AP1, FUS, PCNT, DDR1, CCL1, TTC3, HMGB1, STIM1, CSRP3, BCL2L1, DYRK1B, CLK2, CBLB, PER1, DAXX, METTL1, BCL2L11, TGFBR2, ZYX, HDAC1, AVPR2, IKBKG, AMFR, NCF1, BRSK1, PKIA, FER, NR5A1, DFFB, ACVR2A, SOS1, SNCAIP, MAP3K8, SMAD5, EDNRB, PTP4A2, ATF1, LAMA2, NDE1, H2BC3, AKT1S1, RAD51, BRCC3, KAT2B, CARD11, LRP6, GSN, GRAP, EIF2B1, SMAD3, BAP1, XPC, TAOK2, UBE2A, BANF1, MAST3, BCL2L2, REL, NEK1, ERRFI1, RPS6KB2, NPR1, ID3, AR, TP53, TFCP2, RSPO3, UPF1, DLX5, IRS1, VDAC1, MDM2, CSF1R, RIN1, PAK1, CSF1, PTPN22, MCM10, HSPA9, CFL1, IL9R, XIAP, RNF11, ANAPC1, NOTCH1, BBC3, HK1, FGFR2, HRH1, GSK3B, POLR2A, PSMA6, PSMA5, RAG1, TRAF2, TCL1B, AKT2, TRIM28, MAF1, PRKACA, BUB1B, CROCC, ARHGAP32, CHMP4C, BECN1, PFKFB2, ACVR1B, ARRB1, PRKD1, MAP1B, PPP5C, RPS3, RNF40, THRA, SRPK1, USP28, LATS1, PIAS3, NTRK3, SP7, GHR, PRKD2, NRG1, HOXC6, IL6ST, MAML1, ANGPT4, PSIP1, STAT3, DOK1, EIF4B, MAX, EPHA4, FANCG, CD47, TSC2, MNX1, NXF1, EIF2B4, SNCA, PRKAR1A, TUBB, FGF5, PRKCZ, PTPA, PNKP, MXD3, DDX3X, ANGPT2, IRF1, BCL2L12, PRL, PLAG1, PICALM, NFATC2, KCNK9, JDP2, YBX1, SDHAF2, HDAC7, MDK, MCL1, VIM, PKM, KAT2A, SLIT1, IL3RA, PRKCG, KNL1, TYK2, IL3, CDC16, GTF2I, BORA, ATR, SEC16B, MRTFB, TTK, PARD3, MAP2K5, SLC12A6, WSB1, NFE2L2, THRAP3, CTF1, CUX1, THEM4, CSF3R, COPS5, AXL, PIK3R2, NFATC4, KIZ, MXD4, ACACA, ITGA6, WNT7A, GOPC, GPHN, PSTPIP1, SPI1, ASH2L, KEAP1, CASP3, CBX4, LHX2, RUNX1, ATRIP, PIK3CD, SIX6, STK11, NTN1, FOXO4, APC, TAF1, NOS2, MCM7, KAT6B, ERCC2, PHLPP1, PPP3CA, CILK1, GPX1, DHH, ZNF148, SP4, NCOA3, KIF3A, LIFR, MCM3, FRS2, PIKFYVE, SEC16A, PPP1R2, CDK5, MDFI, NDC80, MAPK14, SMARCC1, CCND3, NCK2, CSNK2B, STAT2, JAK3, RPL5, MAP2K2, HDAC6, RBM38, STAP2, RBL2, FADD, MAP3K14, FBXW11, USP7, PRKG1, HOXB3, MCM6, E2F3, VAMP3, PPP1R14A, EPHA3, SPTAN1, CCR9, CAMK2A, STAT1, RPA2, PIAS4, EDAR, REST, RGS16, SYN3, GATA1, NEFH, TPT1, COIL, ARRB2, EEF2K, KTN1, CCND2, KPNB1, PRKCB, POU4F2, MYC, ADRB2, RPS6KA1, MAPT, IREB2, BRCA2, RPS6, ACKR3, PDK1, PHF20, MTMR4, CRMP1, EFNA1, EREG, KIF2C, LATS2, TOPORS, ANXA1, PDE3B, MEF2C, TGFBR1, ACTN1, ZAP70, PLK2, STK17A, SMAD1, GADD45A, FOXA1, AMER1, PTPRS, TNKS2, FANCM, CDX2, CRIPTO, FOXO1, PDGFRA, PIK3CB, FGF18, BUB1, MAPK11, NOS1, DUSP1, PRKAA1, HDAC5, MTSS1, GH1, AKT3, GMPS, DOCK7, CASP7, CDC42BPA, MOB1A, LGALS3, NLK, BAIAP2, STARD10, CASP9, PAX9, PCNA, STAM, EID2, PIN1, SLIT2, ARID4A, EPHA7, H2AX, DOK5, PLAGL2, HNRNPD, CAMK4, ZFYVE9, SF1, MEF2A, ATXN7, GNB1, GNA12, CDC42, PITX3, CDKN2B, PPP2CB, CAMK1, KHSRP, ARHGEF25, RCHY1, RB1, PA2G4, TIE1, VAV2, KHDRBS1, MYH9, ATM, IKBKB, MYL6B, BAX, HOXB1, CDK1, CDC25C, MAPK9, LAMB3, TWIST1, ORC2, MARCKS, ELF3, CTTN, MTOR, RXRA, WRN, FZD4, POU4F1, PPM1A, CDC7, IFNAR1, SHH, STK39, CREB1, TOP1, RAD17, OSBP, KRT18, RAG2, PELI3, PRLR, PTPRD, RAP1GAP, RIPK2, BMX, WWC1, WNK1, AURKB, CSNK1G2, CCNB1, NACA, AKT1, CASP8, DPP4, SKP2, MLF1, XPO1, HSF2, BTRC, BCL3, EGFR, EFNA2, MTCP1, NOG, MPLKIP, PSEN1, SMAD7, KIF7, MAFA, LTK, CDK8, PGM1, STK3, FOXO6, NRG2, PTPN11, ADAM15, CAV2, BIRC6, HGS, DCTN1, SPEN, WWTR1, PTN, TESK1, LGR5, MST1R, GAS6, CDC25A, TESK2, FBXO11, MRAS, ATF4, PRKACG, PAK4, MUC1, C1D, TP53BP2, PRKCH, NCBP1, EPHA6, MYO1C, NUP50, GRB10, BID, GRK2, CDK6, PLD2, UNC5A, PLAU, TAOK1, OSM, KIF11, CDK12, NKD1, FZD1, RTN4, ANGPT1, CYCS, FANCE, RPS6KA5, EIF2AK2, WNT11, MSR1, GDF6, SIRT2, DAB2, GSTP1, PFKFB3, TLE1, GBF1, NPPA, DDX5, RYK, EDN1, WNT1, RPTOR, STIL, USP16, ITGA7, CCNC, HBEGF, PTEN, NTRK1, MAPK13, TRAF4, NRG4, ALYREF, FOXP3, BMPR1A, KMT2D, SYNCRIP, ILF3, EPS15, DAAM1, LIMK1, ANAPC2, CD247, ANGPTL1, NONO, INSR, ITGB3BP, ROR2, NCOA4, CFLAR, ZBTB16, EIF2B3, LIMK2, MAP3K20, CHUK, PPP1CA, LRP1, NUMB, GFAP, BARD1, MAPK8IP1, UCHL5, POU2F1, MDC1, NFE2L1, ACTN4, SIRT3, PRDX1, RPL13A, GPC4, TRIOBP, VRK1, FGF10, HSPB1, CDKN2C, WNT7B, MUTYH, KRT8, NFAT5, PROS1, HOXD9, GRB7, H1-5, AXIN2, JUN, TICAM1, PTHLH, PEA15, BLM, SGK2, IFNAR2, GNG12, UBA1, MAPK3, EDNRA, PTPRZ1, FOXO3, COPS6, PRKCD, MAD1L1, ENOX2, CTBP1, PLK4, NCOA1, MED28, ZFP91, SH2B3, ID2, CDK2, PKN2, CLOCK, DAPK1, RPL11, EIF4EBP3, MECOM, MAPK12, RANGAP1, EIF2B2, FLII, CTNND1, FLI1, HSP90AA1, BMP10, RRM2, FBXW7, FRAT1, PARP1, RHOA, CD44, SLX4, FOXG1, EZR, SHC3, PDGFRB, PRKCQ, PIK3C3, SH2B2, NUDT3, CALM3, CKAP2, BRSK2, NUDC, BTK, ALK, TRADD, BAK1, FLT1, MXI1, CEP43, TFAP4, MAP3K1, RANBP3, NUSAP1, NEK11, GFRA1, SPAG5, SOCS3, RBBP8, DEPTOR, CYLD, NCK1, ATF6, BMP7, SMARCAD1, DYRK1A, YWHAB, PELP1, XBP1, PKN1, TNIK, H3C12, MEF2D, DUSP26, LDLR, RAF1, MSH2, CDK7, COL1A1, PHLPP2, MOB1B, CCNA2, SH3RF1, ERF, NFKBIB, JAK1, MGA, SRSF1, EXO1, RAD50, DBNL, HOXD11, CD70, ACIN1, ILK, PLCG1, RASGRF1, RPS6KA3, DDIT3, HTRA2, HIRA, KAT5, SMARCA2, CDC6, TLK1, CDKN1C, KMT2A, ERBB4, NOTCH3, TRIB3, ABL2, CDKN2AIP, AXIN1, EPHA2, STAT5A, KDR, DPYSL2, ESCO1, ARHGEF1, DTX1, PTPRH, ARAF, SAV1, POU5F1, MAPK1, OXSR1, EDA, MAPKAPK5, TUBA1B, CRX, PTCH1, GYS1, EPGN, PGAM1, RORA, NOTCH2, PPM1B, SRPK2, MAP3K7, KIF22, PBK, CDCA7, CDC5L, CDK11A, FIZ1, LAT, GAB1, PCSK7, FOXK2, HOOK3, GLI3, SDC4, CD5, CHEK1, THOC5, ERBB3, CD28, RARG, SH2B1, HNRNPU, SLK, KAT6A, VCP, PIK3CA, BCAR1, MED12, TCF7, RPS6KB1, RPL10, PAX3, MAP3K4, KDM5B, CNTN6, LIG3, PPARG, GRB2, MARCO, PMCH, FGF2, SMAD6, SMARCA4, ESR2, STAT6, DYRK2, FZD7, LRP5, GJB2, RASSF1, ACVRL1, TOP2A, MAP3K5, CHEK2, PPP2CA, MAP4K5, RRAGD, CPAP, SLC12A2, SNCB, MAVS, NUP98, ANKRD2, TRPM7, AGAP2, SRC, GATA2, SOCS1, PIAS1, NUP214, SRF, TOPBP1, CDC27, IRS4, IL9, TLE2, CDK9, LCK, EFNA5, MCM2, RAC1, SERPINC1, UBTF, SGK3, IRAK4, PER2, PIK3C2B, EGF, CETN3, TSC1, H3-3B, SP1, PPM1F, LAMTOR3, MN1, SDHB, SMAD2, RHEB, PTCRA, RET, SH3GLB1, THBS2, ARHGEF2, PPP1R15A, MAFB, MAPK8, F2, CFL2, PPP2R1A, EFNA3, NR1D1, MAF, BIRC5, MYOD1, EDA2R, MAST1, PIP5K1A, PTCH2, BTC, ETV5, LIG1, CEBPB, BMAL1, GSK3A, TRAF6, RRN3, CEBPA, BMPR2, PLEC, WNT5A, PINX1, USP9X, RPS19, ZIC1, E2F1, PCM1, HSF1, CDC14A, PLK1, LIF, NFIB, NPAT, STAT4, PPP1CC, NPM1, HNRNPA1, TK1, RECQL4, SFN, PELI2, MAP3K10, FOXF2, MAP2K1, SNAI1, VHL, CAMKK2, SNIP1, ROCK1, BRD4, CBX1, NR4A1, CAT, WNT4, SHPRH, HNRNPC, RARA, PTH1R, DVL2, PTPRB, SREBF1, TERT, TNK2, PI4K2A, CASP6, ITK, STAT5B, RAD18, NRTN, TIAM1, PTPN14, BCL10, SPRY1, NUMA1, DIABLO, FGF6, ABRAXAS1, TFG, MAP2K3, CCNE1, HNRNPM, HDAC4, NR3C1, TUBA1C, FNTB, PTPN2, HSPG2, IRF3, H2AC17, ECT2, SHC2, HNRNPK, PDHA1, KRAS, GOLGA2, LRIG1, CD33, PDCL, MARK4, EPHA8, TGFB1, XRCC1, VEGFA, SOS2, MAPRE3, RBPJ, SIK1, CDK3, CCND1, PTPN1, MRE11, MCHR1, WEE1, PLAUR, KCNJ1, RELA, ESR1, CD34, PTK2B, CENPU, GAS2, MAPRE1, DDR2, CDKN2D, NUAK1, PAK2, DACT1, TDP1, CSNK2A1, PTPRC, PFN1, MAP3K12, IFNB1, MARK2, FBXO31, EPN1, DVL3, HRAS, AREG, CAMK2G, NFKB2, RXRB, IGF1R, TP63, PPM1L, MXD1, AP1M1, RASSF6, PAK6, TP53BP1, FBXO32, CSF2RA, RSPO2, LYN, S1PR1, PDGFB, NR2E3, AMPH, CD27, CRTC2, DPYSL3, MAP2K6, TAOK3, CASP8AP2, CDO1, CLTC, ORC1, NEK9, GPI, CDC25B, ULK1, LINGO1, CAMK2B, NEK6, TP73, PSMA7, KSR1, CD55, PTPN13, IDH2, FYN, OPTN, EEF2, PLD1, FZD8, IKBKE, HDAC3, IL2RB, DFFA, PDPK1, NOTCH4, CETN1, CSNK1A1L, PITPNM1, SMARCE1, PRKDC, DOK4, MAPKAPK2, CNTF, NSUN2, ULK2, CDC23, CIITA, CBL, BAD, TTF2, PTPN12, EIF3F, MET, MAP3K11, IL21R, CUL3, PRP4K, SUPT5H, ERCC3, STK4, GTF2B, NRG3, FAS, NCOA2, DUSP7, ITCH, GDNF, NCOR1, EPHA5, UVRAG, KMT5A, HES1, SKIL, HOXD3, FANCA, POLH, DNMT1, ROBO1, SMC1A, MBD3, EPB41, SKP1, RUNX2, MAPK10, FGFR4, MAPK7, XPA, FBXO5, SIAH1, SMO, TCF7L2, IRS2, KLF5, INPP5D, EIF3I, EPHA1, DAG1, MYD88, RRM2B, IRF5, POPDC1, LBR, RAC2, ZEB2, TTL, DNM2, SMURF1, PBX1, ISCU, ITGB4, FZD10, FGF1, GPER1, SUFU
Column: 41598_2017_10491_MOESM2_ESM.xls-Sheet1-Breast_Cancer_Protein
Caption: for which we gathered data for 1415, 991 and 1047 proteins respectively, see Table **S1**  Table S1

Paper: PMC5583175 (part 2 of 3)
